Paper: PMC2899009
Source: Rummagene, which extracts columns of genes from supplementary tables. Genes are given as human symbols even where the study used another organism, and not in the table's order.

Column: 10522_2010_Article_9272.nxml--Target_Gene_Symbol
Caption: Around 30 mRNA targets have been experimentally confirmed so far (Table **2**)  Published mRNA targets of the miR-17–92 cluster membersAPPBCL2L11 (Bim)CCND1CDKN1A (p21)CDKN1C (p57)CTGFE2F1GAB1HIF-1αHIPK3IRF1ITCHMAPK9MAPK14MYLIPNCOA3NR4A3p63PCAFPKD1, PKD2PPARA-CPTENRB1RB2/p130RUNX1SOCS-1STAT3TGFBR2THBS1TSG101VEGFA
Genes (23): APP, CCN2, CCND1, E2F1, GAB1, HIPK3, IRF1, ITCH, KAT2B, MAPK14, MAPK9, MYLIP, NCOA3, NR4A3, PTEN, RB1, RUNX1, SOCS1, STAT3, TGFBR2, THBS1, TSG101, VEGFA
